Paper: PMC4502369
Gene lists read by software from the paper's tables and supplementary files (Rummagene). Names were converted to human gene symbols, whatever the organism studied; row order is not kept.

Column: 1351.nxml--Gene
Caption: the stop loss variations have been previously reported, but 13 appear to be novel (**Table 3**)  Identified stopgain and stoploss variations within the Finnish Large WhiteDAZAP1MCL1UNC45AASTE1P2RX4SNRPD3PPRC1ERCC8DICER1PPA2CLUOAS1ANXA11MAT2BCETN2
Genes (15): OAS1, ERCC8, DICER1, ANXA11, PPA2, CETN2, SNRPD3, ASTE1, P2RX4, CLU, MAT2B, UNC45A, MCL1, DAZAP1, PPRC1
